Gene lists read by software from the paper's tables and supplementary files (Rummagene). Names were converted to human gene symbols, whatever the organism studied; row order is not kept.

Genes (7): C2, C3, C4A, C5, C6, C7, C9
Column: v1.xml-Table_6-Config

Paper: PMC13608435
